Gene lists read by software from the paper's tables and supplementary files (Rummagene). Names were converted to human gene symbols, whatever the organism studied; row order is not kept.

Genes (8): PSTPIP1 NOD2 NLRP3 NLRP12 MEFV PSMB8 TNFRSF1A MVK
Column: main.nxml--Gene_Symbol
Caption: The mutations that we found in this study are summarized in **Table 2**  Variants identified in the genetic testing carried out in this studyNLRP3**MVKTNFRSF1APSTPIP1MEFVNOD2NLRP12PSMB8

Genes (9): PSMB8 NOD2 MVK PSTPIP1 MEFV IL1RN TNFRSF1A NLRP3 NLRP12
Column: mmc10.xlsx-Read_Count-Symbol
Caption: Supplementary material: File 2. Example of a report file resulting from clinical genetic testing of a patient sample using the MiSeq platform and Sommelier software. The three-page report file was composed of the following: “Read count,” “Final Results,” and “Chart data.” As shown in the “Chart data” sheet, the missense mutations identified in the patient's DNA sample were confirmed by the Sanger DNA sequencing method. “Fwd Freq” and “Rev Freq” indicate the frequency of the detected variants forward and reverse orientation reads, respectively. Frequency is represented as a percentage. “Fwd Read” and “Rev Read” indicate the read number for forward and reverse orientation reads, respectively. In “Region,” when exons were large, the exons were overlapped by amplicons. The letter after the exon number represents the name of each amplicon. The names of the amplicons are identical to the names of the corresponding primers, as shown in Additional File 1. **For NLRP3, the clinical genetics community typically uses the second Met as the initial start site, not first the Met. However, in this file the first Met was used for the annotation of the NLRP3 gene

Genes (8): IL1RN MEFV PSMB8 TNFRSF1A PSTPIP1 MVK NLRP3 NLRP12
Column: mmc10.xlsx-Final_Result-Gene_Symbol

Genes (12): NOD2 NLRP12 MEFV PSTPIP1 MVK NLRC4 IL1RN PLCG2 TNFRSF1A HMOX1 PSMB8 NLRP3
Column: mmc9.xlsx-MiSeq_Primers_for_AD-Gene
Caption: Supplementary material: File 1. Gene-specific primers used in this study. These data show oligonucleotide sequences of all the gene-specific primers used in this study

Paper: PMC5614572
